Paper: PMC9883497
Source: Rummagene, which extracts columns of genes from supplementary tables. Genes are given as human symbols even where the study used another organism, and not in the table's order.

Column: 41419_2023_5591_MOESM14_ESM.xlsx-BRCA-Unnamed_1
Caption: [71]. Likewise, we added an EMT signature in STAD cell typing process. Supplementary Table **S5**  Supplementary Table S5
Genes (755): ACADM, ACAP2, ACKR1, ACP2, ACTA2, ACTR3B, ACVRL1, ADAMDEC1, ADIRF, ADM2, AFDN, AGR2, AGR3, AHNAK, AHNAK2, AIF1, AKAP13, ALDH1A2, ALDH2, ALG3, ALG5, AMOTL2, AMPD1, ANKS1A, ANPEP, ANXA3, AP1M2, APAF1, APLP2, APOE, AQP3, AR, AREG, ARF5, ARHGEF11, ARHGEF15, ARL8B, ARNT, ARPC1B, ARPC4, ART4, ASGR2, ASPN, ATF3, ATF6, ATG3, ATG5, ATOX1, ATP1B1, ATP5F1C, ATP5ME, ATP6AP2, ATP6V0C, ATP6V0D1, ATP6V0E1, ATP6V0E2, ATP6V1E1, ATP6V1F, AZGP1, AZU1, BACE2, BAG2, BAIAP2, BAMBI, BCAM, BEST1, BGN, BIN1, BLK, BMPR1A, BMX, BTNL8, BUB3, BZW2, C1QA, C3AR1, C6orf15, CA4, CACYBP, CALCOCO2, CALD1, CAMKK2, CARS2, CASC3, CASP5, CAV1, CAV2, CCDC117, CCDC92, CCL17, CCL22, CCL8, CCN2, CCNC, CCND1, CCR1, CCR2, CD101, CD163, CD19, CD1B, CD1E, CD22, CD300C, CD33, CD3D, CD3E, CD3G, CD48, CD79A, CD79B, CD84, CD86, CD9, CD93, CDC42EP1, CDH11, CDH2, CDK12, CDK2AP2, CDKN2A, CDKN2C, CEACAM3, CEACAM6, CEBPD, CENPW, CFL1, CFP, CHI3L2, CHN1, CIAO1, CITED2, CLC, CLCN7, CLDN4, CLDN5, CLEC10A, CLEC1A, CLEC3A, CLEC4A, CLEC4E, CLEC5A, CNPY2, COL1A1, COL1A2, COL3A1, COL5A2, COMMD9, COPS9, COPZ2, COQ2, CORIN, COTL1, COX14, CPA3, CRABP2, CREB3L1, CRHBP, CRIP2, CRYAB, CRYBB1, CSF1R, CSF3R, CSNK2B, CTSC, CTSD, CTSG, CXCL12, CXCL13, CXCL17, CXCL8, CXCR1, CXCR2, CYB5A, CYBA, CYBB, CYBRD1, CYP1B1, CYP27A1, DBI, DCN, DCPH1, DDIT4, DDR2, DDX5, DEDD, DEGS2, DENND1A, DHRS2, DHX57, DIPK2B, DKK1, DLC1, DLK1, DNAJB4, DNAJC12, DNAJC13, DOK3, DPEP2, DPT, DPY19L4, DSC2, EBAG9, ECH1, ECM1, EEF2, EFHD1, EGLN3, EHF, EIF2B2, EIF3D, EIF3E, EIF3L, EIF4E2, ELANE, ELF3, ELN, ELOC, EMC3, EMCN, EMP1, ENOX1, ENPP2, EPCAM, EPHX1, EPX, ERBB2, ERG, ERP29, ETFB, FABP7, FADS2, FAM124B, FAM32A, FAM3C, FAP, FBLN1, FBLN5, FBN1, FBXL5, FBXO11, FCAR, FCER1G, FCER2, FCGR3B, FCN1, FCRL2, FDCSP, FDX1, FERMT2, FERRY3, FGF7, FGL2, FHL2, FILIP1L, FKBP15, FKBP2, FKBP4, FKTN, FLT1, FLT3, FNDC3A, FOLR1, FOLR2, FOS, FPR2, FPR3, FRZB, FSTL1, FTH1, FTL, FXYD3, G0S2, GABARAP, GADD45G, GAL, GDF15, GDF3, GGA2, GIT2, GJA1, GJA4, GLYR1, GMPPA, GOLGA3, GPR4, GPX1, GRB7, GREM1, GRIA3, GSPT1, GUF1, H1-4, H2BC5, H4C3, HAMP, HAS2, HCK, HDAC2, HDC, HDHD5, HEXA, HEXB, HIPK1, HK3, HMGA1, HMGCS2, HOXA9, HPD, HPGDS, HRH2, HS3ST2, HSF4, HSP90AA1, HSP90AB1, HSP90B1, HSPA2, HSPA6, HSPB1, HSPB6, HTR2B, HYAL2, ID3, IFI6, IFITM1, IFITM2, IGF2BP3, IGFBP3, IGFBP4, IL17RA, IMP4, IQGAP1, IRX3, ISLR, ISOC1, ITGB4, ITGB6, ITIH3, JCHAIN, JMJD1C, JUN, KANK2, KANK3, KCNE4, KCNJ5, KCNK13, KCNK6, KCNMB1, KCNN3, KDELR2, KDM5B, KDM6B, KDR, KIF26B, KLHL18, KLK6, KRT14, KRT15, KRT16, KRT18, KRT19, KRT6A, KRT6B, KRT7, KRT8, KRT81, LAD1, LAIR1, LAMA3, LAMB3, LAX1, LCN2, LDHB, LGALS1, LGALS7B, LILRA1, LILRA2, LILRA5, LILRB1, LILRB2, LILRB3, LILRB4, LILRB5, LMCD1, LMNA, LMOD1, LMTK1, LRRC26, LSR, LST1, LTB4R2, LTBP1, LTBP2, LY6D, LY6E, LY86, LYST, M6PR, MAGED2, MAL2, MANF, MAP3K3, MAPK12, MARCKS, MARCO, MAST1, MBD4, MBOAT7, MCAM, MDH1, MED1, MED24, MEF2C, MEFV, METTL9, MFGE8, MGAT2, MGP, MGST1, MIEN1, MLPH, MME, MMP1, MMP2, MMP25, MMRN1, MMRN2, MNDA, MPC2, MPO, MPZL2, MRPS31, MS4A1, MS4A2, MS4A3, MS4A4A, MS4A6A, MSL1, MT1X, MTCH2, MTDH, MTMR14, MTRES1, MYBPC1, MYCT1, MYH2, MYL9, MYLK, MYO1F, MYOF, MZT2B, NAALADL1, NBEAL1, NDUFAF8, NDUFB8, NEBL, NECTIN3, NFIC, NGRN, NICOL1, NID1, NIT1, NKIRAS2, NME1, NOTCH3, NPLOC4, NPY1R, NR2F1, NR4A1, NR4A2, NRP1, NSFL1C, NSMCE4A, NUBP1, NUP214, NUPR1, OGFR, OLFML3, ORMDL2, ORMDL3, OSBPL11, P2RX7, P2RY13, P4HB, PADI4, PANK2, PAPOLA, PCOLCE, PCSK1N, PCTP, PDE3A, PDGFC, PDGFRA, PDGFRB, PDPN, PDSS2, PECAM1, PFDN2, PGAP3, PGLS, PHGR1, PHKG2, PHLDA2, PIKFYVE, PILRA, PIP, PKM, PLPP3, PMAIP1, PMP22, PNOC, POSTN, PPDPF, PPM1D, PPM1F, PPP1R1B, PRDX3, PREB, PRG2, PRKG1, PRR16, PRRX1, PRSS21, PRTN3, PSAP, PSENEN, PSMA2, PSMB7, PSMC5, PSMD3, PTGER2, PTGES, PTGIR, PTPN18, PTX3, PWP1, PYCARD, PYDC1, QRSL1, RAB11B, RAB18, RAC1, RALA, RARA, RARRES1, RASD1, RASIP1, RBM41, RBP1, RETN, RGL1, RGS13, RGS19, RGS4, RGS5, RHOA, RHOB, RHOC, RHOG, RHOT1, RIN2, RNASE2, RNASE3, RNASET2, RNF113A, RNGTT, ROBO4, ROR1, RPGRIP1, RPH3A, RPS26, RRP1B, RSU1, RTN3, RTN4, S100A1, S100A12, S100A14, S100A2, S100A7, S100A9, S100P, SAA1, SAA2, SCCPDH, SCEL, SCGB1D2, SCGB2B2, SCUBE2, SDHD, SDS, SEC11A, SEC22B, SEC24A, SEC61G, SELE, SEMA5A, SEPTIN6, SERP1, SERPINB10, SFN, SGCD, SGCG, SH2D3A, SH3BGRL, SIGLEC7, SIGLEC9, SIK3, SIM1, SIN3B, SIVA1, SLAMF8, SLC16A3, SLC25A39, SLC25A6, SLC38A10, SLC40A1, SLPI, SMC6, SNTB2, SNX17, SNX2, SOX18, SOX4, SOX9, SP140, SPATS2, SPEN, SPG11, SPG21, SPINK8, SPOCK1, SPTSSA, SRGN, SRP54, SRSF5, SSR4, ST14, STAB1, STAG3, STAP1, STARD10, STARD13, STARD3, STC1, STC2, STRN4, STX12, STX4, SUN1, SYNC, SYNGR2, TACSTD2, TAF1D, TAF7, TAGLN, TAGLN2, TBL2, TBX3, TBX5, TEPSIN, TFF1, TFF3, TFPI2, TGFA, TGFB1I1, TGOLN2, THAP10, THRSP, THY1, TIE1, TK1, TLR7, TLR8, TM4SF1, TMC5, TMED10, TMEM123, TMEM126B, TMEM127, TMEM150C, TMEM176A, TMEM176B, TMEM39A, TMEM70, TMEM9B, TNFAIP6, TNFRSF11B, TNFRSF12A, TNFRSF17, TNFRSF8, TNFSF18, TNS3, TOB1, TOMM22, TPM1, TRAM2, TRAPPC2L, TREM1, TREM2, TREX1, TRH, TRIM32, TRPM6, TSEN34, TSHZ1, TTYH1, TUBA1A, TUBA1B, TUBB, TXN, TXNIP, TYROBP, UBA5, UBE2D1, UBE2D4, UBE2G1, UBXN4, UCHL1, UCP2, UGCG, UGDH, UPK3A, UQCRQ, USP15, USP48, VAMP8, VASP, VENTX, VIM, VPS28, VSIG4, VWF, WASHC4, WBP11, WDR11, WFDC2, WNT2, WNT5A, WWP2, XBP1, XYLT1, YAP1, YIF1B, YIPF1, YWHAZ, ZBP1, ZBTB38, ZEB1, ZFAND2A, ZFP36, ZFP36L1, ZFP36L2, ZG16B, ZZZ3

Column: 41419_2023_5591_MOESM14_ESM.xlsx-STAD-Unnamed_1
Caption: [71]. Likewise, we added an EMT signature in STAD cell typing process. Supplementary Table **S5**  Supplementary Table S5
Genes (69): ACTA2, ADAM23, ADAMTS1, AFF3, AKAP12, ALPK2, ANGPTL2, ANKRD1, ANTXR1, ANXA6, AOX1, ARMCX1, ATP8B2, ATP8B3, AXL, BDNF, BICC1, BMERB1, BNC2, C1S, CALD1, CAV1, CDH17, CDKN2A, CDX1, CDX2, CHGA, CLDN3, COL1A1, COL1A2, COL3A1, CXCL12, DCN, EPCAM, FAM171A1, FAP, FN1, GAST, GKN1, GKN2, HES6, ITLN1, KDR, MCAM, MEF2C, MKI67, MMP2, MUC2, MUC5AC, MUC6, MYL9, MYLK, NOTCH3, OLFM4, PDGFRA, PDGFRB, PDPN, PLVAP, POPDC1, PROX1, PTPRB, RBP4, REG1A, RGS5, TAGLN, TFF2, TFF3, THY1, ZCCHC24
